Paper: PMC4034082
Source: Rummagene, which extracts columns of genes from supplementary tables. Genes are given as human symbols even where the study used another organism, and not in the table's order.

Column: pharmaceuticals-03-03040.nxml--Symbol
Caption: human genome might be involved. For example, 255 genes have been associated with dementia (**Table 1**)  Selected human genes investigated as potential candidate genes associated with dementia and age-related neurodegenerative disorders [4,5,6,9,20,21,22]SORT1TM2D1ERI3ZFYVE9DHCR24LRP8ECE1APH1ATARDBPMTHFRS100A1LMNACHRNB2APCSNCSTNSOAT1PTGS2IL10AD4CR1AGTRTN4ADAM17BIN1IL1AKCNIP3LRP1BCREB1BCHESSTAPBB2CASTAPBB3DBN1VEGFAAGERHFEHLA-ATNFPGDB1ATXN1IL6PON1RELNAD10NOS3PAXIP1CLUCTSBIL33APBA1GRIN3AHSPA5DAPK1AD7PITRM1AD6ALOX5TFAMCH25HIDESORCS1HECTD2COX15PLAUCALHM1SH3PXD2AADAM12BDNFAPBB1SAA1CTSDPICALMGAB2BACE1SORL1APLP2AD5IAPPA2MLRP1DAOAFOSPSEN1RAGECYP46A1SERPINA3CYP19A1APH1BAPBA2UBE2ICETPNAE1COX10MYH13TNK1BLMHMIR144MAPTSTHGRNGPSCAPPBP2MPOACEBPTFTTRPIN1AD9NOTCH3APBA3GRIN3BICAMTOMM40APLP1PEN2APOEAPOC1BLOC1S3EXOC3L2MARK4GALPAD8CST3PRNPPCK1APPBACE2RTN4RHNCOMT
Genes (122): NOTCH3, PIN1, CTSB, CETP, HECTD2, BACE1, DAPK1, TM2D1, APBA3, HLA-A, NOS3, CST3, RELN, PSENEN, TTR, SORT1, CR1, TFAM, BCHE, APH1B, HFE, LRP1B, BPTF, APPBP2, GALP, PSEN2, IL33, BLOC1S3, DBN1, APCS, BACE2, ZFYVE9, APBA2, IAPP, COX15, APBA1, AGER, CH25H, GRIN3A, SH3PXD2A, MARK4, GRIN3B, TNF, BIN1, LRP8, MAPT, SERPINA3, UBE2I, IL1A, COMT, IL10, PAXIP1, APLP2, SOAT1, TARDBP, LMNA, ADAM12, ERI3, SST, IDE, PRNP, APP, VEGFA, APOE, BDNF, AGT, CLU, CSF1R, PON1, TNK1, EXOC3L2, PTGS2, KCNIP3, CYP46A1, NAE1, MYH13, APH1A, APLP1, DHCR24, RTN4R, PLAU, GRN, PCK1, ACE, LRP1, CALHM1, ADAM17, ADAM10, HSPA5, NCSTN, S100A1, IL6, MPO, COX10, DAOA, FOS, CREB1, PICALM, CAST, APBB1, CYP19A1, RTN4, SAA1, PSEN1, SORCS1, GAB2, STH, SORL1, ECE1, APBB3, BLMH, MTHFR, APBB2, CTSD, PITRM1, ATXN1, APOC1, CHRNB2, ABCA7, A2M, TOMM40, ALOX5
